Paper: PMC12672872
Source: Rummagene, which extracts columns of genes from supplementary tables. Genes are given as human symbols even where the study used another organism, and not in the table's order.

Column: fimmu-16-1662858.nxml-Table_4-Gene
Genes (6): ALOX12B, DOCK8, DSG1, PGM3, SPINK5, STAT3
